Paper: PMC12615686
Source: Rummagene, which extracts columns of genes from supplementary tables. Genes are given as human symbols even where the study used another organism, and not in the table's order.

Column: 41467_2025_66033_MOESM4_ESM.xlsx-Sheet1-Unnamed_3
Genes (70): APC, ASTN1, BCAT1, BDH1, BMP3, BMPR1A, CAPN2, CCND2, CDH1, CDH13, CDO1, DCHS2, DLX1, DMRTA2, EVX2, FAIM2, FBXO32, FEZF2, FHAD1, FOXD3, GALR1, GNE, GP5, GSTP1, HES5, HOXA10, HOXA11, HOXA7, HOXA9, IGFBP3, ITGA4, JAM3, LHX2, LRRC41, LYPD5, MCAM, MIXL1, NDRG4, OPCML, PAX1, PENK, PITX2, PLAC8, PTGER4, PTGS2, RARB, RASSF1, RNF180, RPRM, RXFP3, SCN4B, SCT, SDC2, SFRP2, SHOX2, SIM2, SLCO3A1, SOX1, SOX17, SPACA6, SPMIP8, TAFA4, TBX5, TCF4, TERT, TFPI2, TSC22D1, TWIST1, ZNF154, ZNF671
